Paper: PMC12727601
Gene lists read by software from the paper's tables and supplementary files (Rummagene). Names were converted to human gene symbols, whatever the organism studied; row order is not kept.

Column: Table1.xlsx-Fig_1D-GO-KEGG-CGGA-GPM6B-related_genes
Genes (92): ANPEP, ATF5, BGN, CASP4, CEMIP2, CITED2, CLCF1, CLEC11A, CLIC1, COL15A1, COL3A1, COL4A2, COL6A2, COL6A3, COXFA4L2, DOK2, DOK3, ECM1, EMILIN1, ENG, EXOC3L2, FAM20A, FES, FKBP11, FN1, FOSL1, G0S2, GLA, GLMP, HSPA6, HSPG2, HTRA3, IBSP, ICAM3, ID1, IFNGR2, IGFBP2, IGFBP4, IL2RA, ITGA5, JAK3, KDELR1, KDELR3, LAMB1, LOX, LRRC32, LYPLA2, MAP2K3, MGAT4B, MMP11, MMP9, MYO1C, MYO1G, NNMT, NTAN1, OLFML2B, P3H1, P4HB, PDLIM1, PDLIM7, PFN1, PHETA2, PHLDA2, PLXND1, POSTN, PPP1R15A, PRKACA, PTGIR, RAC2, ROR2, SBNO2, SDC1, SECTM1, SERPINF1, SERPINH1, SH2D2A, SLC25A19, SLC9A1, SOCS3, SPAG4, SPON2, SRPRA, STC1, TCIRG1, THBD, TMEM214, TNFRSF14, TPM4, TWF2, VASN, VASP, VDR

Column: Table1.xlsx-Fig_1D-GO-KEGG-TCGA-GPM6B-related_genes
Genes (102): ADGRB3, AKAP19, AMER2, APC, ARAP2, ARHGAP12, ARNT2, ASB3, ASCC1, ASPA, ASTN1, ATP1A2, ATP6V1G2, B3GALNT2, B3GAT1, BAK1, BCAN, C14orf132, CADM2, CAMK2G, CARM1, CD248, CD38, CDCA4, CDH10, CDH20, CDR2, CECR2, CHDH, CHPF2, CLASP2, CMTM5, COL1A2, COL3A1, COL5A1, COLGALT1, CPE, CRABP2, CRB1, CSDC2, CTHRC1, CTNNA3, CTNND2, DAAM2, DCAF15, DCLK2, DENND5A, DHFR2, DIPK1A, DPP10, DPP6, DSCAM, DSN1, DST, EDNRB, ENHO, ERBB4, FAIM2, FAM120C, FAM149B1, FAM169A, FAM171B, FBXW11, FEZ1, FHL1, FKBP11, FMN2, FMNL2, FRMD5, FRY, FSD1L, FUT9, FXYD6, GABRG1, GALNT13, GAN, GCLC, GGA2, GLUD1, GLUD2, GNAO1, GOLM1, GPM6A, GPR75, GPRC5B, GPT2, GRAMD2B, GRIA3, GRIA4, GRID1, GRIK4, HADHB, ID1, IGIP, MAPK10, MRGBP, MTURN, PSME3IP1, SLITRK2, STUM, TAFA5, VXN
